Paper: PMC4352474
Source: Rummagene, which extracts columns of genes from supplementary tables. Genes are given as human symbols even where the study used another organism, and not in the table's order.

Column: BMRI2015-479140.nxml--Up-_or_downregulation_compared_to_control
Caption: control. The genes whose expression was significantly modified by the strain are shown in **Table 1**  Changes in cytokines and receptors gene expression in HT29 cells after exposition to bifidobacteria when compared to exposition to culture medium without bifidobacteria (control), as determined by RT-PCRGeneFold regulationC3CCL2CCL25CCR1CCR4CCR5CCR7CXCL6CXCL14IL10IL13XCR1
Genes (12): C3, CCR5, CXCL14, XCR1, CXCL6, IL13, CCL25, IL10, CCR4, CCR7, CCL2, CCR1

Column: BMRI2015-479140.nxml--Unnamed_0
Genes (5): CXCL8, IL10, C3, IL1A, TNF
